Source: Rummagene, which extracts columns of genes from supplementary tables. Genes are given as human symbols even where the study used another organism, and not in the table's order.

Genes (9): ADRA1B, ADRB2, DPP4, ESR1, F2, PPARG, PTGS1, PTGS2, RXRA
Column: ECAM2021-2097569.nxml--Name
Caption: and 600 edges. In addition, we screened nine core genes based on the degree (**Table 1**)  Screening of core candidatesPTGS2PTGS1ADRB2DPP4RXRAADRA1BPPARGESR1F2

Paper: PMC7954622
